Paper: PMC9669499
Gene lists read by software from the paper's tables and supplementary files (Rummagene). Names were converted to human gene symbols, whatever the organism studied; row order is not kept.

Column: mmc2.xlsx-Data_S2-Data_S2
Caption: Data S1–S7
Genes (83): RIMBP2, PTH, ICE2, TDRD9, SLC31A2, ACSL6, INSIG1, FKBP5, BHLHE40, KLHL14, DNAH2, INTU, KCNJ16, CCL2, FAM43A, GPX3, ITGB6, S1PR3, SPATA17, WNT5B, C10orf71, PTHLH, SGSM1, HPGD, CHI3L1, ARL4D, SLC6A6, CA8, SGK3, CHAC1, NAALADL2, SORBS2, ZNF117, LDLR, DLG2, WIPF3, CYP1B1, PHLDA1, ADGRG2, PDK4, TMC3, TENM4, S100A13, PSAT1, PLAT, TMEM237, SLCO4A1, SACS, STC1, FMN1, SNED1, FRMPD4, PEX5L, MSMO1, BCL2, HBA1, PPP1R14C, MOBP, HBA2, GDF15, SLC44A3, GLS, RGS1, EPHA1, FERMT1, HBB, FILIP1, STXBP5, IER3, SHROOM1, STEAP3, GRM7, DUSP6, COBL, ARRDC2, GLRX, DUSP16, FAM20A, CCDC184, ZNF69, CHGA, SESN1, ZBTB16

Column: mmc2.xlsx-Data_S3-Data_S3
Caption: Data S1–S7
Genes (124): FAM20A, MRPS6, HOMER3, FERMT1, HPGD, ITGB6, PDK4, AKR1C2, PHLDA1, HBA1, FILIP1L, SESN3, CA8, STOX2, PTX3, IRX3, AKR1C1, PTHLH, KANSL1L, C11orf96, CHGA, SGSM1, RGS1, ENO1, STC2, MSMO1, TESMIN, DYNLT1, CLK1, AKR1B1, EMP3, TARBP1, FRMPD4, C10orf71, ARRDC2, TDRD9, PKIB, PEX5L, CA14, KLF10, TMEM184C, CPA3, FAM43A, SACS, NAALADL2, LASP1, ICE2, PNMT, WDR86, KLHL14, SORBS2, GLS, CA12, ZBTB16, SLCO4A1, SRPX2, PPP1R9A, SPATA17, RASD1, SGK3, LDLR, CXCL1, FIRRM, SOD2, TMC3, CHPF2, CXCL8, CCL2, FASN, PTH, CFAP221, MOBP, HIF1A, STC1, FMN2, EPHA7, GDF15, CLEC3B, CD44, VOPP1, LGI2, FKBP5, EPHA1, S1PR3, IKZF1, TENM4, HBA2, SLC16A9, SELL, RNF180, NQO1, RIMBP2, CYP1B1, ADGRG2, TANC2, BCL2, MTARC1, EPSTI1, TLCD2, PLEKHF1, HBB, PELI1, TP53I11, STXBP5, PPP1R14C, GLRX, IER5L, GRM7, LYPD6B, PCP4, HCLS1, MS4A4A, SESN1, KAT6B, INSIG1, BHLHE40, CHI3L1, PRR14L, IER3, SCD, TNFAIP6, TET1, NXPE3, BCL3
